Paper: PMC8304726
Gene lists read by software from the paper's tables and supplementary files (Rummagene). Names were converted to human gene symbols, whatever the organism studied; row order is not kept.

Column: cancers-13-03423.nxml--Unnamed_3
Caption: with differential expression. Therefore, we focused our analysis on the miRNAs and gene signatures (**Table 2**)  List of the 10 most significant features (miRNAs on the left, genes on the right) extracted from the MOUSSE signatures of the selected cancers (BIC: Breast Invasive Carcinoma; GBM: Glioblastoma Multiform, LIHC: Liver Hepatocellular carcinoma). Features with a green background are those already reported in the literature to have a strong influence on prognosis in the selected cancer, especially as prognostic predictors. The directionality (defined as the sign of the logarithm of fold change) of their expression is the same in literature and our biomarker. Yellow background instead identifies genes that have been as-sociated with their cancer but without a quantitative analysis of their expression or a link to survival, thus without directionality informationLIHCDSCR4SSX6EXO1NEK2RHOXF2BDCAF8L1PAGE2RNF17DDX53MAGEB16
Genes (9): HSPD1, CCL16, IGFN1, AURKA, SGO1, TPX2, NPY2R, SLC7A3, ANGPTL7

Column: cancers-13-03423.nxml--Unnamed_4
Genes (10): CA10, SLC11A1, PLA2G2A, TOX3, SEC61G, GPR17, MAB21L1, FERMT1, COL16A1, CRTAC1

Column: cancers-13-03423.nxml--Unnamed_5
Genes (8): RNF17, NEK2, EXO1, DDX53, MAGEB16, DCAF8L1, RHOXF2B, PAGE2
